Paper: PMC9768497 (part 2 of 8)
Gene lists read by software from the paper's tables and supplementary files (Rummagene). Names were converted to human gene symbols, whatever the organism studied; row order is not kept.

Column: Table1.xlsx-S1-Unnamed_2
Caption: Click here for additional data file
Genes (2356): ABCB9, CA14, CCDC86, C3orf52, CASZ1, NOM1, DNAH17, RPL31, RCOR1, ZNF263, GCLM, DUSP2, PTX3, PLK3, GAL, HIVEP2, LSM6, SLC35G2, CCND3, ZNF761, RAB33B, P2RX6, MAX, ARVCF, ZSWIM6, ZNF143, CHSY1, RPL26, RALGDS, NKX2-6, SPMIP6, DKK2, KCNJ2, NGF, ENO3, KRT10, ZNF850, SURF6, RABGGTA, TDG, EIF2S1, OTULINL, OBSCN, GRIN2C, HINT1, GCOM1, GDNF, TRIM8, FZD5, CLCF1, PYGM, ZBTB43, SPRYD7, TREX2, MTSS1, EFNA1, SLC16A3, PODNL1, RNF114, TNFSF4, FRZB, TECTA, RPS10, PHYHIP, KDM6A, ZNF296, RAB38, SIRT6, HTRA3, TIPE3, KRABD3, MARVELD2, SUPV3L1, NDUFAF2, UQCC4, NIPAL1, TAP1, HMGXB3, RPS17, TBPL1, NAALAD2, KRT81, ZNF425, FBXO31, GXYLT1, MTHFD2, BRF1, BTBD19, SELENOS, RRP1, S100A3, CALB2, GPR87, SLC7A5, IL13RA2, BTN1A1, KCTD12, TNIP2, ZSCAN25, QRICH2, PLAT, HSPA1L, STBD1, NGFR, HMGCS1, UPF1, RCSD1, USP1, MAK16, AKAP17A, RSPH9, PDF, MAGEA6, ALDH8A1, ITPA, DUSP6, SLC25A22, MPIG6B, SHC4, CCDC59, CLDN6, TLCD1, FOXC2, BCL2A1, ZNF596, KLF11, SGPP1, PERP, SOX30, GEM, BLCAP, RIN1, PTGER4, RALY, STK17A, RASSF4, ZFP36L1, LSM7, ADRA1D, SLC19A2, AKAP19, SLC35D1, SLC45A2, ELF4, TP53I13, APOBEC3G, ZNF654, NT5C3A, HMOX1, DEPDC7, NCR3LG1, NUP210L, SPTSSA, GLIS2, LGALS3, TICAM1, LRRC37A3, PPP1R3C, IRX3, TAS1R3, EDNRA, ZNF394, ZNF28, MCF2L2, KRT15, RUSC2, ATP10B, GCNT4, INTS6L, COL27A1, CFP, ZNF488, PPFIBP1, AMIGO2, IL2RB, PPAT, PALD1, SLC12A2, SERTAD1, TIMM23B, PTP4A1, AMOTL2, NKX2-4, DCUN1D3, BCL2L11, ST8SIA1, AP1S1, DRAM1, KBTBD6, MEI1, CAVIN4, TMC7, TOR4A, NFKB1, GNPNAT1, MXRA8, PLEKHO2, NUTM2D, CAPN12, SYNM, IFIT3, FGFR4, NUDT11, PSTPIP2, FSTL3, NDUFA12, SNX8, INAFM2, ALKBH2, CNKSR1, ADORA2A, OGFOD1, PA2G4, WHAMM, DTL, ENPP2, BRD2, CGRRF1, UBC, DDIT3, SOWAHB, CCDC38, TRMT61A, IER3, TSLP, PHKG1, CD276, TNFRSF21, KRTAP2-3, RGS20, SPRY2, SPNS3, FGD6, TRIML2, ZNRF3, SYNPO, ARK2N, PPM1D, CHST14, GPR4, ADSS1, PPTC7, STXBP2, DEPP1, ATP6V0C, CTSW, CORO1A, FSCN2, PLEKHG3, TRIM36, ELAPOR1, GABPB1, ARHGAP22, LIF, TMEM238, COL15A1, SLC60A2, CDKN1A, TRIM22, AVPI1, SPACDR, ATF3, SLC7A11, IL21R, COX8A, TRAPPC5, RCAN1, NDN, KCP, GSKIP, LKAAEAR1, SLC16A6, CTU1, HAS2, KTI12, MEGF11, CEL, SPI1, TSC22D1, TMSB15B, C9orf152, COL5A3, LCK, VCAN, FSCN1, PSMA6, ZNF202, FAM228B, ADAP1, OPRD1, PHEX, ATP1B3, PIWIL2, GABBR2, PGBD5, ADRM1, TMEM151A, MRPS24, RPL36A, BTG1, PHLDB3, PITHD1, DTX4, IER5L, DBR1, CLK1, CASP1, RRAD, NOP16, TASOR2, CFAP53, STX6, LAT2, ZNF462, GREB1, CYC1, IQANK1, OPCML, HEATR4, GPRIN1, NEUROG2, MR1, CRAMP1, JUN, RTL9, ZDHHC11, MPHOSPH10, SLC31A2, NHSL1, RAMP1, STYK1, HRH1, SERTAD2, COL10A1, ENTPD7, CEND1, KLHL18, FOSL1, NINJ1, ALDH9A1, TMEM88, ASGR1, RFLNA, KCNC4, ATP5ME, C9orf72, NRXN1, ANXA8, RCE1, MCIDAS, HDIP1, MRPL52, RRH, AKR1E2, DMRTA2, VPS4B, IL6R, SORBS1, TUT7, IGSF9, KCNK3, RCC2, SLC37A2, PLIN4, CD82, KLF16, YDJC, MEIS1, CPEB2, TNFRSF12A, ZNF561, GDA, SLC2A5, ZNFX1, B4GALNT3, PRELID2, KCNG2, HSPA1B, WDR86, FOXC1, NOD1, FZD9, LY6G5C, ANXA8L1, RPS28, SLX9, ATP6V0B, GFOD1, NDUFA11, TDRD12, ISM1, GPR37, TNFRSF1B, TAF7L, TBC1D3G, ASTN2, SLC9A1, MLF2, LDAF1, CLTB, NKX2-5, SDC1, RRN3, CDKN1C, NETO1, EI24, GCNA, GPS2, KLLN, NSUN2, HIC2, ESM1, GAD1, ANKRA2, ENC1, DDX21, TRAF3IP2, RDH10, FOXN2, ULBP2, DSC3, SHB, CEP170B, RORA, CSTF3, CTHRC1, MICALL2, ZNF787, DHX33, CSF1, CAPN15, NRCAM, MIS12, P2RY11, POLH, SOX15, GOLGA7B, FRS3, MORC4, COBLL1, ITGAM, CHRNA3, CYLD, RPL37, PLEKHG6, BAZ1A, SYN1, PIWIL4, EEF1AKMT4, RHOD, RAP1GAP, ULBP3, VWCE, DUSP8, CSRP1, RNF144B, RTN4R, GPR61, ETV7, LSP1, RAB27B, MYC, IER5, TRAF4, KANSL2, CLDN4, TGFBR1, FAM241B, CSNK1E, SOCS3, KIAA1586, KITLG, PLCXD2, HGD, SERPINB2, TMEM68, DRAXIN, TMCC3, TERF2IP, IL7, MRPL32, RBM38, SPATA13, FOXD4L1, PLEKHG1, CBFB, TMEM64, TMEM18, EIF1B, USP2, ZNF777, EIF1, KIF17, OSGIN1, HSPA4L, RSL24D1, PBDC1, GPATCH4, ESRRA, RAB7A, THAP1, GABRR2, HRAS, RND1, LHX2, VWA5B2, SLC10A1, WDFY2, ZNF451, DHRS7, OSR1, KRT34, PLEKHA6, HSPA12A, DHRS13, FAU, MAGOH, MFNG, RIOK3, POP7, CNNM4, LETM1, LRRC15, NUAK2, NETO2, TMEM201, CHAC1, NTN1, HSPA1A, TGM1, VPS37B, GPR3, BEND3, TRIB1, RASL10A, TRIM35, MDM2, CCNB1IP1, TGFBR3, RSPH4A, SCO2, SRSF8, LTA, AVPR2, ALDOB, GPR37L1, CETP, FJX1, FXYD5, DPYSL4, SLC25A28, S100A2, NADSYN1, GTPBP4, PTGFRN, HUNK, AMZ1, GNA11, PITX1, ITPKA, MMRN2, JAG2, RAB44, RAE1, BTN2A1, LYRM1, RDH12, SFT2D1, BLOC1S4, CLDN1, NXT1, HIF1A, VKORC1, TNFRSF10A, ZBTB21, ROMO1, NDST1, ELOC, ZNF670, TIMM13, SYNE4, EGR2, BICD2, DRC5, GDAP1, GDF15, LUZP1, NDUFAF4, FAM13C, TMEM119, CDK5R1, AHNAK2, RRM2B, RBM15, DNAJC5, FOS, NFKBIB, NECTIN1, PLXNB3, C1QTNF1, FBXO45, LRRC8A, LACC1, POM121C, DNAJA4, SYPL1, PDRG1, USP31, KLHL35, PLEC, RRP7A, LRRC8B, GBX2, SLC7A6, SHISA7, SRXN1, KLF4, TNFRSF11B, TENM4, RAB5IF, ZNF746, CSNK1G1, NTRK1, ACHE, COPRS, NTN3, DLL4, ZNF275, MAFK, ACTRT3, CALM1, ZBTB11, CCNT1, ZNF34, MAFG, PROKR1, BAK1, LYNX1, CPNE5, SLC7A8, RPS19, TFB2M, CGAS, KCTD5, PTPRH, NRG4, OGFR, ATP2A2, TBX3, RCL1, ADM, NGDN, NR2C2AP, PGBD2, TLR3, SLC26A7, ZNF385A, IL11, CXCL16, RIPOR2, DNAJB2, AREG, EHD1, C18orf32, MT2A, LIPG, NSMF, RAP1GAP2, PIK3R3, SGMS1, ZBTB8A, APOBEC3F, ASB3, F2RL2, EGFLAM, MISP, ZC3H12D, C2orf76, ZNF667, TFAM, TTC9B, TACR2, SRPX, ITPRIP, PXDC1, SKI, SAP18, LRRC66, NRIP3, SERPINF2, CFB, ISG20, RTL5, POPDC2, PDCD11, PPARGC1B, MATN4, RNF168, DUSP11, EFNB1, CEBPZ, TRIM55, IL7R, RNF152, TUSC1, NNAT, SLC3A2, ZNF256, HGFAC, STAB1, ZNF469, KHK, COA8, FEZ1, CGB7, PFKFB4, CDC25A, EXO5, HCN4, H4C9, SHROOM2, ZC3H12C, PCDH10, MEX3B, PPP1R3G, RELT, HSPA5, NIPAL4, PEAR1, EIF1AX, NKX3-1, ANKRD13B, KDM6B, DBNDD2, TP53BP2, GFAP, HOXA11, CHST10, RAB3A, ADAMTS5, CFAP92, NPTX1, CCDC8, SCG5, GPAT4, ISG15, TXNRD1, NKPD1, WNT9A, PROX1, DGKI, ACRBP, VPS37D, B3GNT4, PDE4D, POLR1C, CYP26B1, SNX11, PTGS2, USP36, ZNF503, MAP1LC3B, TSPAN31, ACER2, TOLLIP, RGS3, LAPTM5, ZFAND2A, PLPP3, CASP3, UTP23, PHLDA3, C3orf80, TRPV3, PRKAB1, LEF1, CAVIN2, S100A10, SLC9A5, PLIN2, NODAL, SPNS2, TINAGL1, LRRC3, LRATD2, BRPF1, C2orf72, POLR3F, OAS2, PPP2CB, RABGEF1, VEGFA, MYDGF, FOXO1, NOL3, TNFRSF14, SH2D2A, SH2D5, TGDS, YWHAG, IKBIP, H3-3B, URB2, ZACN, KDSR, VSTM2L, MMP9, LIMK2, TWF2, USP18, RFK, TSPAN10, SOCS1, SIX2, CFAP251, TEKT2, SOCS2, TCF7, SLC1A5, IL18R1, TLX3, SMOC1, LAMA2, ATF1, DAB2IP, GJA1, NR4A1, RPP21, PLEKHF2, FRMD8, F2RL1, FAM131B, TAF3, NUDT19, PDE3A, KLF10, B3GNT7, RIMS4, PRKG2, SLC10A3, INHBE, CEMIP2, TP53I3, EPPK1, CLU, TBX2, SLC49A3, GSR, FAM222A, SOX4, ADPRHL1, MAPK13, PDK4, MAP7D2, NOP56, PTK2B, OSBPL6, CFAP43, ISLR2, UTP14A, COPS9, FEM1C, LPIN1, EDA2R, TMEM185B, JAG1, ZNF441, SLC25A38, LZTS1, SEC61A1, NSUN5, DUSP4, ABLIM1, KCNN4, TRIP6, FAM43A, PDLIM1, SPAG1, FST, C11orf91, SERINC5, ANKRD11, BCOR, CAMK1G, PAX9, ZNF563, CD274, SNAI2, TRIM32, TSPAN14, GNMT, CYP51A1, LYAR, POU4F2, EIF4A1, DCAF4L1, ZNF79, SLC66A2, ARHGEF37, EIF4A3, DUSP9, YKT6, SCNN1A, ARG2, KCNG1, SIX1, SLC35C1, NAB2, SCRT1, PTGIR, GDF9, USP15, CRB2, SOX9, STAT3, PPP1R3F, TUFT1, KLHL25, PCDH18, AFG2B, GLYATL1, FLT1, CSNK1A1, PIM3, RHOV, SPRY4, GCH1, MYLIP, CHD7, RBM22, BAG1, AADAC, WNT4, PKD1L1, TLE3, TMEM200A, LSMEM1, MYLK4, RRP12, DLX1, WDR74, RSPO3, ASB5, CRABP2, IL12RB2, GSTO1, GRPEL2, C1orf198, ATAD3B, LDLRAD3, CAV2, SPRY1, BCL10, PTGS1, NKAIN1, EVA1A, AOC3, CEP85L, HOXA10, DENND6B, LIMS1, PITPNC1, ABHD15, PNLDC1, CITED2, CGB8, NCEH1, BICDL1, NKRF, STKLD1, GPRIN3, TIMP3, SNCG, OR10A6, TRIM3, XDH, ESAM, SNAI3, LHX6, BTF3, NPR3, PARP12, PMAIP1, SPHK1, HSPA6, NME2, TMPPE, RGS2, TNFSF14, NPY1R, ETV3, BAX, FUCA1, ZPR1, GIT1, KIF26A, FOXD1, BRI3BP, ITPKC, PKDREJ, RAB35, NQO1, CLDND2, TMBIM1, RAP1B, SLC52A1, NEDD9, PIM2, SPRED2, USP12, CHST11, WDR47, SLC25A45, SERPINB10, PDGFA, YBX3, RPF1, GNB2, SMIM13, CSF3, TRIB3, ARL4C, BAAT, TMEM236, GLTP, DGKH, CCR7, ADAMTS7, DNHD1, SEMA3B, ITPKB, POMZP3, PLAUR, TNFAIP3, MRPL18, TRIM24, SLC30A3, LONRF1, LUC7L2, DDIT4, FOXD3, B3GNT2, MBOAT1, SQLE, ATP6V1C2, CLN8, CCNK, RPRD1B, SUGCT, PHLDA1, HSPA14, GPD2, C1orf122, CHST7, AEBP1, PRKCD, HCAR2, PRKX, SOWAHC, GPAT3, JPH1, ZRSR2, NECTIN4, ARHGAP4, PML, ANKRD1, SLC8A2, CCER2, SELPLG, ANKRD33B, TSHZ3, BRIX1, TULP1, NAV3, CDC42, PPIF, LEAP2, RHBDF2, NOG, PRELID1, ALDH1B1, AGAP3, ARID3B, SH3BP5L, CHST3, KRT86, PTRH2, FBXO22, TUBB3, B3GNT8, UGDH, SLC26A4, TMEM52B, MEF2A, EPHA4, TCAP, MROH6, ARID3A, PRRG1, MAMDC4, APOL6, PTAFR, KRT17, SORCS2, MIDN, POLR2K, GPR143, CUBN, ALKBH8, PTPRU, ANGPTL4, DIO1, IDI1, TP53INP1, TENT5C, SGTB, SLC34A3, BCL2L15, RHBDL2, DNAH12, ETV4, DHDH, RTN4RL1, KCNG3, SLC25A30, LGALS4, CXCL5, FBXW7, TAF7, HSPB6, MLKL, SNRNP27, ATP1A1, GPX3, SLC52A2, INHBA, PLCL2, ZNF317, SESN1, THSD1, ZNF316, NLE1, RUNDC3A, COL17A1, PHLDA2, ZNF324, SHISA2, SH3TC2, CSGALNACT2, SUCO, INHBB, TSPO, LRFN5, IRF5, SRC, COX19, ERO1B, CKM, CMIP, RBM18, CEBPG, TGS1, AVIL, PIK3R1, PLCXD1, PCNA, PRNP, ZNF773, HSPA9, LRRC43, SLC60A1, RBM14, LHX3, IFFO2, MGLL, LECT2, EGR1, HLA-DOB, FRS2, CA12, RNF138, NOCT, POLR1H, DNAH10, RASL11A, CEBPB, PCDH1, ISOC1, SLC39A14, FOSB, SLC9C1, ZNF598, ABCA12, PSMB10, FAT1, UBASH3B, UBIAD1, CASP10, CCNG1, COL4A6, SLC25A32, WWP1, PLD6, TRIM47, HSPH1, RPLP1, SSUH2, PHPT1, LRRC4, LCAT, CFAP20DC, LHFPL2, IQCN, ICAM1, LLPH, ABCC2, AMOTL1, RBM15B, RABGGTB, USPL1, MTF1, KLF13, PARD6B, TJP3, EPHB3, RPL8, ZFPM1, SLC16A1, ARHGAP30, E2F7, ZNF550, TAF4B, TRUB1, ZIC2, TSKU, CXCL8, ADRB2, CCN2, LY6K, CYGB, CHIC2, DCTPP1, SP6, FOXL1, SCAND3, PIM1, MCL1, PLEKHD1, NIP7, IRS2, BAG3, BCL2L1, NT5DC3, QDPR, FBXL12, FES, LILRA6, UBAP1L, QRFP, MAP1LC3B2, GPR156, SASH1, SBSN, GAL3ST4, DEF6, EGR3, GAN, PAQR9, TSPYL2, THBS2, METRNL, BCL6, SERPINE2, BCL7A, PTGER2, MXD1, GADD45A, ZNF26, WDR38, KCTD15, NAGS, NR4A2, C1orf162, KLRG2, GAR1, LTB, GTF2B, CFAP161, PFDN2, HSPE1, CDV3, DLX2, PPIB, MAPK8IP2, RIOK1, KIAA1614, ZNF511, TXNDC17, NOP58, ADIPOR1, ANK1, POLR3K, C2, FUT4, IL20RB, DNMBP, CBX4, IRF2BPL, PCBP4, ZNF525, ZNF274, NR1D1, S1PR4, PIP4P2, ELOVL4, FAM131A, ENKUR, CSRNP1, FDX1, MANF, RAG1, EPB41L4A, SERPINB7, ZCCHC3, PELO, FEM1B, GPD1, MRTO4, PRRG4, MSX1, UBL4A, HUS1B, ABHD5, IER2, STX3, UTP3, KCNK1, NPPB, NFKBIA, RPS20, ITGA10, MOCS3, TAGLN3, ABCA4, RRP15, TP53I11, POU3F2, PODXL2, SPTBN5, KLF2, CPSF4, LST1, SPON1, DKC1, SAT1, FADS3, FHDC1, UBB, ZNF239, TBX20, CABP7, DCUN1D5, DBH, SCARF1, CFAP97D1, PDLIM3, GADD45B, TPRN, CCDC9, PRDM1, PRMT2IP, XKRX, UNC13A, DDB2, CD44, GPBAR1, USP53, PCGF6, H2AC8, TNFRSF10B, LRRC56, INA, RAB39B, EPB41L4B, PRAG1, GPR68, IVNS1ABP, CDC6, SDHAF2, PANK2, GALNT4, JADE2, NDRG1, ZBTB2, PHAX, POLR2I, BTG3, POLR2A, LATS2, CDIP1, LIN7A, CLDN16, PPM1M, B4GALNT2, SDE2, ZNF408, MTO1, ELK3, STX1A, C1orf52, TRIM26, ERRFI1, ITGB4, SH3RF1, CD200R1, HNRNPF, IGDCC4, FCGBP, ZBED6, EAF1, TBC1D2, NICOL1, EPHA2, CSF1R, SERTAD4, TIGD3, CCRL2, TMC4, CD38, F2, MID1IP1, HS3ST3A1, CYP27B1, TRIM11, HIVEP1, CRPPA, CPEB4, IL1A, ENTREP1, NDUFB2, INSYN2A, PSMC3IP, PRSS36, BACC1, TMEM158, CARD10, ADORA1, TEX14, MZT2B, CORO2B, GREM1, MUC12, FAM53B, B3GALNT1, FLNC, PGF, CCL20, N4BP3, KRT33B, KCTD11, HIVEP3, AK4, ABTB2, ICOSLG, LPAR5, SELENOK, TANC1, NME1, CLDN14, BRMS1L, SORL1, SINHCAF, NAA20, TNFSF10, CYCS, MTFP1, ASCC3, SH2B3, ARL8B, SNRNP48, TJP2, SOCS4, METAP2, RNF19B, ETS1, PARD6G, EPS8L2, HES4, MMP14, ETS2, SCHIP1, GNG10, SLC30A1, CHRM4, MINDY3, UPK1A, ALS2CL, PBX1, CA13, CYFIP2, RASSF8, KIF26B, HAP1, UBL5, EXOC3L2, PDE2A, TAF13, PPP1R15A, TRAF1, MYH3, DEDD2, LRIG3, ZNF792, SRP19, PIDD1, MRPL12, RASEF, SCRIB, NRP2, ADO, TRANK1, INSRR, NOTCH1, TSSK6, SMAD7, SLC5A2, PPP2R2A, NKX6-1, CITED4, MAGEH1, SNRK, MIER2, FDXR, EMC6, CBLN2, MAPKBP1, RHOB, DDX3Y, PNP, PELI1, RUNX3, C5AR1, GGT1, ACTC1, UCK2, RNF32, GATA3, UBE2M, KCNJ12, PANO1, FZD8, TIGAR, HES1, NLGN3, RNF6, UTP25, ITGA6, CACHD1, MRPL39, UPP1, RGL1, KANK3, CDKN2AIP, SMTN, RPS21, GALNTL6, FMN1, SSBP3, H2BC5, MAFA, CES2, PLXNA2, ACVR1C, EIF5, VCF1, RPS27L, AKAP12, AIFM3, P2RX5, POLR2L, CFAP20, POLE4, ZNF710, IL1B, STK10, H2BC12, SERPINA1, BYSL, CRLF1, AADAT, GAS1, MAD2L1BP, TSLIG3C, RINL, RASGRF1, SAA2, SLC43A3, RNF125, VDAC2, HBEGF, NOB1, CD83, AMMECR1L, TRMT1, DUSP5, TLE1, DNTTIP2, PLEKHF1, PLCH2, JCAD, BBC3, PLA2G4C, ZFP36L2, MYB, IDH3A, PLEK2, PER2, SEC14L2, ATP2A1, NFKBIZ, OVGP1, KSR1, SOX18, HECW2, WDR43, AQP3, ST3GAL4, SLC20A1, N4BP2, HK2, ZNF30, EID3, ZNF337, RNF4, PODXL, LHX1, MZT2A, UTP4, NFIL3, FOXA1, USP43, ID2, BATF2, PDZD4, GOLIM4, AIRIM, KBTBD8, TSC22D3, RPL38, ATOH7, IRS1, P3H2, NET1, GAREM1, FHL2, ETV2, CABYR, DUSP1, SLCO5A1, RAN, SDCBP2, GDF7, HAS3, ANGPTL2, EEF1AKMT1, WHRN, BHLHE40, ROM1, CHMP4B, AMPD3, ADTRP, EDN2, MT1X, E2F3, WDR4, UGT2B7, SEMA3F, MFHAS1, TYMP, GPC1, RNF126, CHST2, ZNF195, NUAK1, ERN1, ATF4, INSYN1, HIPK3, P4HA2, ADAMTS13, PUS1, TMEM243, CDC42BPG, CARS1, FBXL14, TMEM11, ZNF703, ACSL1, AP4S1, SLC41A1, MREG, HRCT1, GPR158, GSDME, RGCC, SLC2A8, JMJD7, F12, THAP2, EPAS1, KLF5, ASPRV1, HHIP, APOL2, FRAT2, CNST, TLNRD1, SACK1E, BTG2, LGALS9, SACK1A, KIF21B, CEP95, ABHD4, TTYH2, MYLK3, SLC7A7, CRTAC1, PRDM8, SGK1, TMEM164, ALB, NUDT10, IL6, S100A11, RETSAT, ZBTB34, CRYBG2, BTK, SPTY2D1, MRC1, CARNMT1, TMEM70, NHERF1, TMEM87A, RPA4, CLDN15, CAV1, SLC35E4, ANTXR2, BTBD10, POLD4, HERPUD1, G0S2, UFM1, JUNB, COQ8A, RPIA, RAP2B, H2AJ, CXCL2, VDR, TRIM9, N4BP2L1, DYNLL2, ZFP36, DLL1, DAGLA, NIPA2, MAP3K21, LRIT3, TENT4B, CNBP, SF3A3, DIABLO, LBH, VASN, SLC27A5, PCDHGC5, SOWAHD, IRAK2, HIC1, INKA2, RELL1, NIFK, KLF6, GALR2, HES6, CREB5, NFATC2, PRPF39, INPP5A, MAST4, PALM2AKAP2, PROSER2, SPATA18, ITPRIPL2, ULBP1, ARRDC2, ABAT, RASGRP2, STEAP1B, NHLH1, SLC22A1, DPF1, HMGA2, SEMA4A, TEK, ELAVL2, HELZ2, SRA1, MYLK2, NATD1, EDN1, CDC42SE1, ACTA2, TMEM92, JARID2, CARD19, BFSP1, POLR3D, CYP4F11, ZNF600, PLCB2, FGFR3, MRAS, TNK1, H1-4, PRKAB2, ZFYVE27, RND3, SLC15A3, NSG1, GAK, ZNF697, MYH15, MTTP, USE1, LRFN4, TYRP1, STMN3, COL9A3, IL4R, BCL2, MED26, GRHL3, PRSS3, RARA, GFER, GNRH2, C4A, ARMC5, NEURL3, SLC1A4, ISL2, ADCY10, ASAH2B, RAB33A, DYRK3, ALDH3A2, TEX15, SQSTM1, IL33, PDE4C, DLX3, DUOX1, CYP11A1, EIF6, RRS1, CCIN, NOP2, DCLRE1B, ISG20L2, INPP1, YRDC, ALPK3, CSF2, MYOM3, CCDC85B, MRNIP, TNFSF9, RIPOR3, TSPAN1, MTA2, FAM91A1, JPH4, ABCA1, PFKFB3, ZNF219, APOBEC3C, SSC4D, VCPKMT, ITGA2, DNAJB9, ABCC3, TMEM217, AEN, SLC25A33, RASSF10, SMOX, EPHB1, ZNF513, MAB21L1, STING1, FEM1A, RAPGEF3, CD14, ESS2, ACBD3, GRPEL1, HS3ST3B1, SYDE2, TNFSF13, DUSP14, IRF1, POLR1E, RPS29, COL11A2, RPS3, PYURF, DNAH2, ASB1, TNFRSF10D, ZBTB46, IL36G, CEACAM1, SCARF2, RSL1D1, GPR35, GALE, FRRS1, FOXF2, ZG16B, PPM1A, EFHD1, SMCO4, OLFM2, PYGO1, COL7A1, C6orf52, SPSB1, CDCA4, PANX1, AMER1, HPX, ITGA2B, TOB1, COMMD5, ARFGAP1, DDN, SPMIP1, INKA1, STOM, NUPR1, ZDHHC9, NRARP, APAF1, MCC, SACK1G, SLC4A11, PRELP, TTC23L, SIPA1L2, CDT1, CCNJ, IRX5, TFPI2, NUTM2B, ADAMTS1, HEY1, MYO15B, IL3RA, LIPC, CDK17, MMP25, ARHGAP27, GLRX3, MT1E, IMP4, NOPCHAP1, GCSAM, FZD1, GPCPD1, TOR1A, SCUBE2, IL33R, ZNF468, FAM110A, FOLR3, SYBU, LBX2, HNRNPAB, PKIA, MED10, TBR1, ZNF418, SLC16A11, FKRP, SPTB, SKIDA1, PPP2R2C, KLHL21, GRB7, AGO2, POU2F2, RPS12, PROCR, ZC3H12A, POLR2H, IQCJ-SCHIP1, RALA, ZFAND5, MAFF, PTCHD4, MGAM, ENOPH1, ACAP1, CLDN23, AAR2, RPP25, EDEM1, PARP10, KDM7A, BCL9L, PRELID3A, STC2, MARS2, HSPB1, S100A6, SDK2, CXCL3, TNIP1, ACYP1, TGFBRAP1, CCN1, DHRS2, STK32C, TUBB2A, ADM2, CDCP1, BLOC1S2, NR4A3, PHF5A, SYNE3, MYO10, PDXP, GOLT1B, DNAI3, NAMPT, KCNN1, PLAC8L1, SUSD6, CHRNA5, DOK2, TIMP1, MYEOV, LY6G6C, PSD, MYOZ3, ORAI1, IL16, KREMEN2, GPR75, ATP6V1E2, RHOG, IL1RAP, ABL2, SHC1, FUT1, LEMD3, SLC25A25, HLA-DMA, FASTKD5, RNF139, TET3, LBHD1, TBCA, DYNLT4, SACK1H, CCDC62, S1PR3, NLRP3, IKZF2, IP6K2, GNA15, TMEM40, BAMBI, SHANK3, ZNF124, ODC1, ROBO4, CRACDL, PROCA1, TMEM258, GLTPD2, TENT5A, IFRD1, SYT10, LTBP2, NUP58, FBRSL1, CDH3, SULF2, CSNK2B, TBC1D2B, BAIAP3, ACSBG1, JSRP1, TES, PADI1, MSL2, SAC3D1, ZNF622, MSH4, GNL2, ZNF706, XBP1, FBXO44, RRP9, EBI3, MAPK6, EMILIN2, CIAO2B, IFI6, IFNGR1, GLP2R, CLP1, TNXB, CDH10, IGFBP4, COX6A1, DNAJB1, SMIM3, PTK6, NANOS1, MFSD2A, GPR83, URB1, CCDC88B, ARF6, PDE6G, GSTO2, KLHL15, PNO1, KLK14, ISCU, REM2, CXCL1, PCDH9, TMEM97, LRRC73, PLPP4, LAMB3, PID1, SEMA7A, IL12A, EFNB2, CDC14A, EEIG1, KCNK7, FBXW10, THUMPD2, MTLN, BMPR1B, CTXND1, RFTN1, TSGA10IP, NFKBIE, HAPSTR1, GARIN1B, TIMM8A, DUSP7, FAS, TRIM21, ARPC5L, TAB3, EFCAB10, FSD1L, SESN2, WNT5A, MED17, MAP2K3, MOB3B, TXNL4B, TMEM51, PINX1, RASD1, FERMT3, RBMS1, APLN, SLC16A10, SRP68, NLRC4, PLB1, STRA6, RHOBTB2, FOXO6, LRRC8E, PANK1, CD70, EPN3, TINCR, CLCA2, PRDM11, EIF3M, TNFAIP8, SLC12A7, SIAH2, MRPL49, PRLR, OTUD4, CKB, LAMC2, OCIAD2, GNA13, DRD4, ELL, SPX, PLEKHA3, PJA1, RIN2, SPOCK2, TTC4, FAM89A, NEK8, LRRC8C, ZNF140, ANG, TRMT6, CCDC137, PPP4R3A, CES3, UBE2J2, PTPN6, ASS1, KRT32, PTPN22, RAB11FIP2, BRF2, MOCOS, SFN, SIK1, SRSF7, NBL1, LCP1, INPP5D, PMEPA1, PCDH12, CCNE2, GFPT2, RELB, ALOX5AP, ZNF672, LY6E, OPRL1, KHDRBS3, NDUFAF5, DENND2C, SOX7, PPAN, KBTBD7, ZC3HAV1, DTX2, TRIAP1, ZNF367, ETNK1, TRAM2, CD55, SNRPE, NUDT8, CIMAP1B, ARHGEF3, LYSMD2, ZMAT3, CYP2S1, UQCC5, KCNS1, LITAF, MACIR, SNX18, WNT11, SCN3B, RPRML, PTHLH, KAZALD1, RAB1A, MAGEA3, RP9, SNAI1, DNAH1, SLC46A1, CCDC121, RPL24, ATP6V1G1, SMURF1, SDC4, NOLC1, EFCAB12, RYBP, FRMD6, ZP3, FLRT3, SLC26A8, MICB, HCCS, AK1, PGAP1, CCND1, SH3TC1, SNRPB, NEB, S100A14, TPH1, PRRX2, BATF3, RPL30, SPINT1, TWNK, ZMYND19, CISH, CCNE1, NTNG2, VAV2, SLC29A1, TM4SF19, ARL8A, SLCO4A1, MTHFD2L, MCMDC2, B3GNT5, TXN, EMC8, CRISPLD2, ATG101, DUSP10, GNAI1, AOC2, LRRTM2, TEX29, HTR7, DIPK2A, TP53RK, CDKN2B, ZNF551, RNF44, ELL2, SETD9, TKT, OSBPL3, CCDC183, HS6ST1, PSAT1, KCNS3, MEX3D, CLEC18B, ZNF597
